Gene lists read by software from the paper's tables and supplementary files (Rummagene). Names were converted to human gene symbols, whatever the organism studied; row order is not kept.

Genes (17): CCL2, CCL5, CXCL10, CXCL11, CXCL9, EGF, HGF, IL10, IL15, IL17A, IL2, IL4, IL5, IL6, MIF, TNF, VEGFA
Column: v1.xml-TABLE_I-Cytokine_chemokine_growth_factor_vs_MDSC_frequency

Paper: PMC5225043
